Paper: PMC11697195
Source: Rummagene, which extracts columns of genes from supplementary tables. Genes are given as human symbols even where the study used another organism, and not in the table's order.

Column: main.nxml-Table_2-Primary_antibodies; BLOODA_ADV-2023-012116-mmc1.pdf-4-Primary_antibodies
Genes (13): FUT4, TNFRSF8, CXCL13, CD4, CD274, CD68, CD8A, CD163, PVR, CXCR3, CXCR5, B3GAT1, TIGIT

Column: main.nxml-Table_3-Primary_antibody; BLOODA_ADV-2023-012116-mmc1.pdf-5-Primary
Genes (14): CD68, CXCR5, TNFRSF8, CD274, B3GAT1, CD8A, CXCR3, PVR, MAP3K14, CXCL13, CD4, FUT4, CD163, TIGIT
